Paper: PMC13615893
Gene lists read by software from the paper's tables and supplementary files (Rummagene). Names were converted to human gene symbols, whatever the organism studied; row order is not kept.

Column: NIHMS2190712-supplement-4.xlsx-TableS3-gene_1
Genes (68): ABL1 ANKRD18A APC2 AURKC BRSK2 CAMSAP3 CCDC120 CCDC170 CD99 CHMP1B CLIP3 CLIP4 CRMP1 DNAAF11 DRC1 EFHC2 EFNA5 EML4 EPHA3 FES FGF13 FIGN FMN2 FOXJ1 KIFC2 LLGL2 MAP1B MAP2 MAP7 MAP9 MAPK15 MAPT MARK1 MET MISP MNS1 MTCL3 NEFH NEFL NEFM OBSL1 PARD3B PARD6A PARD6B PARP3 PCM1 PLK2 POC1B RANBP10 RGS14 RSPH1 RSPH4A SIRT1 SLAIN1 SPAG1 SPEF1 SPRY2 STMN3 TPPP TPPP3 TRIM36 TRIM46 TTLL7 TUBA1A TUBB2B TUBB3 TUBB4A ZMYND10

Column: NIHMS2190712-supplement-5.xlsx-TableS4-gene_1
Genes (15): ATF5 CHMP4C DNAAF19 FES FGF13 FOXJ1 GDA GNAI1 NEFL NEFM PARD3B RSPH1 TPPP3 TRPV4 TUBA1A
